Paper: PMC5142630
Source: Rummagene, which extracts columns of genes from supplementary tables. Genes are given as human symbols even where the study used another organism, and not in the table's order.

Column: v1.xml-Table_1-Gene
Genes (9): A2ML1 KAT6B LZTR1 MAP3K8 RASA2 RIT1 RRAS SOS2 SYNGAP1
